Paper: PMC12032314
Source: Rummagene, which extracts columns of genes from supplementary tables. Genes are given as human symbols even where the study used another organism, and not in the table's order.

Column: mmc1.xlsx-C_Statistics_Proteins_VWD_2h-Genes
Genes (269): A1BG, A2M, ABI3BP, ACTB, ADAMTS13, ADAMTSL4, ADIPOQ, AFM, AGT, AHSG, ALB, ALDOA, ALDOB, AMBP, ANG, ANPEP, ANTXR2, AOC3, APCS, APMAP, APOA1, APOA2, APOA4, APOB, APOC1, APOC2, APOC3, APOC4, APOD, APOE, APOF, APOH, APOL1, APOM, ATRN, AZGP1, B2M, BCHE, BST1, BTD, C1QA, C1QB, C1QC, C1R, C1RL, C1S, C1orf56, C2, C3, C4A, C4B, C4BPA, C4BPB, C5, C6, C7, C8A, C8B, C8G, C9, CA1, CAMP, CAT, CD14, CD163, CD44, CD5L, CDH1, CDH13, CDH5, CETP, CFB, CFD, CFH, CFHR1, CFHR2, CFHR4, CFHR5, CFI, CFP, CHL1, CLEC3B, CLU, CNDP1, CNTN1, COL18A1, COL6A3, COLEC11, COMP, CP, CPB2, CPN1, CPN2, CRISP3, CRP, CRTAC1, CSF1R, CST3, CST6, CTBS, CTSD, DBH, DPP4, ECM1, EFEMP1, ENPP2, F10, F11, F12, F13A1, F13B, F2, F5, F7, F9, FBLN1, FBLN5, FBN1, FCGBP, FCGR3A, FCN2, FCN3, FETUB, FGA, FGB, FGG, FGL1, FN1, GC, GGH, GLIPR2, GP1BA, GPLD1, GPX3, GRN, GSN, HABP2, HBA1, HBB, HBD, HGFAC, HP, HPR, HPX, HRG, HSP90B1, HSPA5, HSPG2, ICAM1, ICAM2, ICOSLG, IGF1, IGF2, IGFALS, IGFBP2, IGFBP3, IGFBP4, IGFBP5, IGFBP6, IGLL1, IGLL5, IL1RAP, INHBC, ISLR, ITGB1, ITIH1, ITIH2, ITIH3, ITIH4, JCHAIN, KIT, KLKB1, KNG1, LAMP2, LBP, LCAT, LCP1, LDHB, LGALS3BP, LILRA3, LPA, LRG1, LRP1, LUM, LYVE1, LYZ, MAN1A1, MAN2A1, MASP1, MASP2, MBL2, MCAM, MGP, MINPP1, MMP2, MMRN2, MST1, NCAM1, NRP1, OLFM1, ORM1, ORM2, PCOLCE, PCSK9, PCYOX1, PEPD, PF4, PGLYRP2, PI16, PIGR, PLA2G7, PLG, PLTP, PLXDC2, PON1, PON3, PPBP, PRG2, PRG4, PROC, PROCR, PROS1, PROZ, PTGDS, PTPRG, PTPRJ, PVR, PZP, QSOX1, RBP4, RNASE1, RNASE4, ROBO4, S100A8, S100A9, SAA1, SAA4, SELENOP, SELL, SERPINA1, SERPINA10, SERPINA11, SERPINA3, SERPINA4, SERPINA5, SERPINA6, SERPINA7, SERPINC1, SERPIND1, SERPINF1, SERPINF2, SERPING1, SHBG, SOD3, SPARCL1, SPP2, TF, TFRC, TGFBI, THBS1, THBS4, TIMP1, TNXB, TTR, VASN, VCAM1, VNN1, VTN, VWF

Column: mmc1.xlsx-D_Statistics_Proteins_HA_1h-Genes; mmc1.xlsx-E_Statistics_Proteins_HA_24h-Genes
Genes (265): A1BG, A2M, ACTB, ADAMTS13, ADAMTSL4, ADIPOQ, AFM, AGT, AHSG, ALB, ALDOB, AMBP, ANG, ANPEP, ANTXR2, AOC3, APCS, APMAP, APOA1, APOA2, APOA4, APOB, APOC1, APOC2, APOC3, APOC4, APOD, APOE, APOF, APOH, APOL1, APOM, ATRN, AZGP1, B2M, BCHE, BST1, BTD, C1QA, C1QB, C1QC, C1R, C1RL, C1S, C1orf56, C2, C3, C4A, C4B, C4BPA, C4BPB, C5, C6, C7, C8A, C8B, C8G, C9, CA1, CAMP, CAT, CD14, CD163, CD44, CD5L, CDH1, CDH13, CDH5, CETP, CFB, CFD, CFH, CFHR1, CFHR2, CFHR4, CFHR5, CFI, CFP, CHL1, CLEC3B, CLU, CNDP1, CNTN1, COL18A1, COL6A3, COLEC10, COLEC11, COMP, CP, CPB2, CPN1, CPN2, CRISP3, CRP, CRTAC1, CSF1R, CST3, CTBS, CTSD, DBH, DPP4, ECM1, EFEMP1, ENPP2, F10, F11, F12, F13A1, F13B, F2, F5, F7, F9, FBLN1, FBLN5, FBN1, FCGBP, FCGR3A, FCN2, FCN3, FETUB, FGA, FGB, FGG, FGL1, FN1, GC, GGH, GLIPR2, GP1BA, GPLD1, GPX3, GRN, GSN, HABP2, HBA1, HBB, HBD, HGFAC, HP, HPR, HPX, HRG, HSP90B1, HSPA5, HSPG2, ICAM1, ICOSLG, IGF1, IGF2, IGFALS, IGFBP2, IGFBP3, IGFBP4, IGFBP5, IGFBP6, IGLL1, IGLL5, IL1RAP, INHBC, ISLR, ITGB1, ITIH1, ITIH2, ITIH3, ITIH4, JCHAIN, KIT, KLKB1, KNG1, LAMP2, LBP, LCAT, LCP1, LDHB, LGALS3BP, LILRA3, LPA, LRG1, LRP1, LUM, LYVE1, LYZ, MAN1A1, MAN2A1, MASP1, MASP2, MBL2, MCAM, MGP, MINPP1, MMP2, MMRN2, MST1, NCAM1, NRP1, OLFM1, ORM1, ORM2, PCOLCE, PCSK9, PCYOX1, PEPD, PGLYRP2, PI16, PIGR, PLA2G7, PLG, PLTP, PLXDC2, PON1, PON3, PPBP, PRDX2, PRG2, PRG4, PROC, PROCR, PROS1, PROZ, PTGDS, PTPRG, PTPRJ, PVR, PZP, QSOX1, RBP4, RNASE1, RNASE4, S100A8, S100A9, SAA1, SAA4, SELENOP, SELL, SERPINA1, SERPINA10, SERPINA11, SERPINA3, SERPINA4, SERPINA5, SERPINA6, SERPINA7, SERPINC1, SERPIND1, SERPINF1, SERPINF2, SERPING1, SHBG, SOD3, SPARCL1, SPP2, TF, TFRC, TGFBI, THBS1, THBS4, TIMP1, TNXB, TTR, VASN, VCAM1, VNN1, VTN, VWF
